Source: Rummagene, which extracts columns of genes from supplementary tables. Genes are given as human symbols even where the study used another organism, and not in the table's order.

Genes (20): ARID5B KDM5C DNMT1 SMARCA4 SMARCA2 DNMT3B EP300 DNMT3A KMT2A ARID1A KDM6A SETD2 KDM5A KMT2D ARID1B KMT2C KMT2B ARID2 CREBBP SMARCB1
Column: v1.xml-Table_3-Gene

Genes (20): BRCA1 RAD51C RAD50 ATR CHEK1 RAD51 MRE11 RAD51B ATM BAP1 CDK12 BRIP1 CHEK2 BRCA2 NBN XRCC2 BARD1 RAD51D POLQ PALB2
Column: v1.xml-Table_4-Gene

Genes (21): ERBB4 ROS1 IGF1R NTRK3 PDGFRB EPHA1 RET NTRK2 NTRK1 EGFR ALK FGFR4 FGFR3 FGFR2 ERBB2 PDGFRA EPHB1 INSR ERBB3 MET FGFR1
Column: v1.xml-Table_5-Gene

Paper: PMC13802143
